Paper: PMC10288995
Gene lists read by software from the paper's tables and supplementary files (Rummagene). Names were converted to human gene symbols, whatever the organism studied; row order is not kept.

Column: fcimb-13-1217383.pdf-1-E3_ligases_DUBs
Genes (24): BIRC2 TRIM31 PIAS4 RNF20 TRIM7 USP29 UBR4 TRIM25 PSMD14 MARCHF8 USP33 ZNF598 TRIM21 RNF121 UCHL1 RNF5 USP25 TRIM13 TRIM6 USP13 STUB1 DCAF1 TRIM59 USP22

Column: fcimb-13-1217383.pdf-1-Substrate_Interactor
Genes (12): MAVS STING1 IRF9 JAK2 DHX16 ZBP1 IRF1 RIGI ACE2 STAT3 SREBF1 TMPRSS2
